Paper: PMC11189918
Source: Rummagene, which extracts columns of genes from supplementary tables. Genes are given as human symbols even where the study used another organism, and not in the table's order.

Column: 41598_2024_Article_65339.nxml-Table_1-Gene
Genes (7): ITGA5, GAPDH, ITGAV, ITGB5, ITGB1, TCEAL1, ITGB3
